Paper: PMC2796272
Gene lists read by software from the paper's tables and supplementary files (Rummagene). Names were converted to human gene symbols, whatever the organism studied; row order is not kept.

Column: v1.xml-Table_1-Unnamed_2
Genes (76): CCNH, SDHC, DUT, AKAP12, LRIG1, EFNB1, TNC, UBE2D2, MRPL20, B2M, ATP1B1, CBX1, RAB40C, WRN, SCARB1, TYMS, RAB21, PTPRM, RPL15, ASGR1, SORL1, MAOA, RYBP, BCL2, SLC16A2, FKBP1A, ITGB1, PPIC, VDR, PCTP, ARIH2, CANX, PHIP, GABPA, EVI2A, GCLC, CD9, CCNC, HDLBP, LAMB2, TEAD1, CPE, NMI, PPP1R12A, SLPI, JTB, EPHB2, CDH2, POLB, ATP1B3, NDUFA5, GTF2A2, RAP1B, ITGA3, HYAL2, ABCA3, RPL32, HAT1, NACA, IL1RAP, CCN2, MYL6, MMP7, NAP1L1, BRCA1, COL4A2, SP110, BMI1, TRIO, FAH, ACY1, PSME3IP1, COXFA4, ASB1, EEA1, DTYMK

Column: v1.xml-Table_2-Gene_Symbol; v1.xml-Table_2-Gene_Symbol_1
Genes (36): DTYMK, PTPRM, GTF2A2, ACY1, MMP7, RPL32, B2M, CPE, GCLC, CANX, UBE2D2, CCNH, FAH, IL1RAP, MAOA, NDUFA5, TNC, RAP1B, COXFA4, BCL2, BRCA1, LAMB2, ABCA3, EPHB2, SDHC, EFNB1, DUT, COL4A2, CD9, HYAL2, ITGB1, CDH2, POLB, PPP1R12A, ITGA3, TYMS
